Paper: PMC9886283 (part 175 of 238)
Gene lists read by software from the paper's tables and supplementary files (Rummagene). Names were converted to human gene symbols, whatever the organism studied; row order is not kept.

Column: Table1.XLSX-target_module_dn_symbol-Unnamed_132
Caption: Click here for additional data file
Genes (2451): A2M AAAS AAGAB AAK1 AAMDC AARS1 ABCB6 ABCC9 ABCD1 ABCE1 ABCF2 ABCF3 ABHD17A ABHD17B ABHD8 ACACA ACAN ACAP1 ACBD3 ACBD4 ACHE ACLY ACP5 ACP6 ACSL1 ACSL4 ACSM5 ACTB ACTN1 ACTN4 ACTR1B ACTR3B ACTR8 ADA ADA2 ADAM11 ADAM12 ADAM17 ADAM19 ADAM28 ADAM9 ADAMTS2 ADAMTS6 ADCY2 ADCY3 ADCY7 ADCY9 ADD1 ADGRA2 ADGRE5 ADGRL4 ADH5 ADK ADM2 ADPRM ADRM1 ADSL AFAP1 AFF1 AGBL2 AGBL5 AGFG1 AGFG2 AIF1 AIMP1 AIRIM AK1 AKAP5 AKAP6 AKAP7 AKR1A1 AKR1B1 AKR1C1 AKR7A2 AKR7A3 AKT1 AKTIP ALAS1 ALCAM ALDH1B1 ALDH3B1 ALDH4A1 ALDH9A1 ALG3 ALG5 ALG6 ALKBH4 ALPK1 ALS2CL AMPH AMZ2 ANAPC1 ANGEL1 ANGPT2 ANGPTL4 ANKHD1 ANKMY1 ANKRA2 ANKRD11 ANKRD2 ANKRD6 ANO10 ANP32A ANP32B ANP32E ANXA4 ANXA5 ANXA7 AOC2 AP1G1 AP1M2 AP1S1 AP2S1 AP3B2 AP3D1 AP3M2 AP5Z1 APAF1 APBA2 APBB1 APBB3 APC2 APEX1 APH1A APOBEC2 APOL2 APOM APPL1 APRT AQP7 ARF1 ARF4 ARF5 ARFGAP2 ARFIP2 ARG2 ARHGAP1 ARHGAP19 ARHGAP24 ARHGAP29 ARHGAP32 ARHGAP35 ARHGEF11 ARHGEF17 ARHGEF2 ARHGEF28 ARHGEF4 ARHGEF9 ARID1A ARID3B ARID5A ARL2 ARL6IP1 ARL6IP4 ARL6IP5 ARMC9 ARMCX3 ARMH3 ARNT2 ARPC5L ARPP19 ARRB2 ARSA ARSD ASAH1 ASB7 ASCC3 ASF1B ASNSD1 ASPH ASPSCR1 ATAD2 ATAD5 ATAT1 ATF1 ATF5 ATF6 ATG101 ATG9A ATIC ATMIN ATP11B ATP13A2 ATP13A3 ATP1A2 ATP1B1 ATP5F1E ATP5IF1 ATP5MC1 ATP5MC2 ATP5MC3 ATP5ME ATP5MF ATP5PD ATP5PF ATP6AP1 ATP6V0B ATP6V0D1 ATP6V0E1 ATP6V0E2 ATP6V1D ATP6V1F ATP6V1H ATRNL1 AUH AUNIP AURKA AURKB AVPR1A AXL B3GALNT1 B3GALT2 B3GAT3 B3GNT4 B4GALT7 B4GAT1 B9D1 BABAM2 BACE1 BAD BBIP1 BBS10 BCAN BCAS2 BCAT1 BCKDK BCL11A BCL11B BCL2L11 BCL2L13 BCL6 BCL7A BCL7C BCLAF1 BDH1 BDH2 BECN1 BEND5 BICC1 BIN1 BIN2 BIRC5 BLCAP BLM BLMH BLTP2 BLVRA BLZF1 BMI1 BMX BNC1 BNIP3 BNIP3L BORA BORCS6 BRAF BRD1 BRD2 BRD3 BRD7 BRD8 BRD9 BRINP1 BRINP2 BRINP3 BRPF1 BRSK2 BST1 BTN2A1 BUB1B BUB3 BZW1 C11orf68 C1GALT1 C1orf174 C21orf91 C2CD2 C2CD3 C2orf68 C3 C5orf15 C5orf22 C6orf62 C8orf33 CA8 CAAP1 CAB39 CAB39L CABP1 CACNA2D1 CACNG2 CAD CADM1 CALCOCO1 CALML3 CALU CAMK1D CAMK1G CAMK2B CAMKV CAND1 CANT1 CAPG CAPN10 CAPN11 CAPN3 CAPNS1 CAPZA2 CAPZB CARD10 CARD9 CASS4 CAST CAT CAV1 CBFB CBR1 CBR4 CBY1 CCDC170 CCDC57 CCDC59 CCDC68 CCDC85B CCDC88C CCL11 CCL13 CCL20 CCL21 CCL23 CCNB1 CCNB2 CCNC CCNF CCNG1 CCNH CCNI CCNT2 CCP110 CCR4 CCT2 CCT3 CCT4 CCT5 CCT7 CD151 CD164 CD19 CD200 CD22 CD226 CD247 CD28 CD300A CD320 CD40 CD6 CD7 CD81 CD9 CDADC1 CDC20 CDC25B CDC34 CDC42 CDC42EP4 CDC42SE1 CDC45 CDC73 CDCA3 CDCA8 CDCP1 CDH13 CDH6 CDK1 CDK13 CDK19 CDK2 CDK2AP1 CDK4 CDK5R2 CDK5RAP1 CDK5RAP2 CDKL1 CDKL2 CDKN2C CDKN3 CEMIP2 CENPF CENPM CENPU CEP152 CEP164 CERK CES2 CETN2 CETN3 CFAP20 CFAP44 CFAP74 CFI CFP CHAC1 CHAF1A CHD1 CHD5 CHEK2 CHERP CHI3L1 CHL1 CHMP3 CHMP4A CHMP7 CIAO3 CIB2 CILK1 CIRBP CITED1 CITED2 CKAP5 CKMT2 CKS2 CLCF1 CLCN4 CLCN7 CLEC11A CLEC5A CLIC1 CLIC4 CLIC5 CLIP1 CLIP3 CLIP4 CLK2 CLPP CLSTN1 CLUH CMA1 CMTM6 CNBP CNDP2 CNIH1 CNKSR1 CNNM1 CNOT2 CNOT7 CNP CNR2 CNTNAP2 COA3 COASY COG2 COG5 COIL COL13A1 COL14A1 COL15A1 COL18A1 COL21A1 COL6A2 COL9A1 COL9A2 COL9A3 COLGALT1 COMMD4 COPB1 COPB2 COPE COPS6 COPS7A COPZ1 COQ2 COQ4 COTL1 COX10 COX11 COX17 COX5B COX7A2 COX8A CPEB1 CPLANE1 CPLX2 CPSF1 CPSF6 CPSF7 CRABP2 CREB3L1 CREG1 CRHR1 CRISP2 CRISP3 CRISPLD2 CRK CRMP1 CRY1 CRYBG2 CSE1L CSF1 CSF2 CSF3 CSK CSNK1A1 CSPG5 CSRNP3 CSRP1 CSRP2 CST3 CTAGE9 CTC1 CTF1 CTLA4 CTNNA1 CTPS2 CTR9 CTSC CTSL CTSS CUBN CXCL3 CXCR3 CYBC1 CYC1 CYP20A1 CYP27B1 CYP2D6 CYP4F11 CYP51A1 CYTH1 CYTH2 CYTH3 DAZAP1 DBF4 DBF4B DBN1 DBT DCAF1 DCAF15 DCAF4 DCK DCLRE1B DCTD DCTN2 DCTN3 DCTN4 DCTN5 DCTPP1 DDIT4 DDO DDX27 DDX46 DDX5 DDX54 DECR2 DENND4A DENND4B DENR DESI1 DET1 DGKQ DGLUCY DHRS1 DHRS11 DHRS7 DHX15 DHX40 DHX57 DIAPH1 DIMT1 DIPK2B DKC1 DKK3 DLAT DLD DLG1 DLGAP5 DLX5 DMPK DNAAF1 DNAH6 DNAI4 DNAJA3 DNAJB1 DNAJB5 DNAJC11 DNAJC9 DNASE1 DOCK3 DOK3 DPAGT1 DPEP2 DPF2 DPH2 DPM1 DPM3 DPYSL2 DR1 DRAP1 DRC3 DRG1 DSC2 DSTYK DTX3 DUS1L DUS2 DUSP11 DUSP3 DYM DYNC2I1 DYNLL1 DYNLRB1 DZIP3 E2F1 E2F3 E2F4 E4F1 EAF2 EBNA1BP2 EBP ECHS1 ECI2 ECPAS EDF1 EEA1 EFCAB11 EFHD2 EFNB2 EFR3B EHD3 EIF1 EIF2B5 EIF2S1 EIF2S2 EIF3E EIF3F EIF3L EIF4A1 EIF4A3 EIF4EBP1 EIF4G2 EIF5 EIF6 ELAC2 ELK1 ELMO3 ELOVL6 EMC8 EMC9 EMCN EMID1 EMILIN1 EML4 EMP3 ENGASE ENO1 ENTPD1 ENTPD4 ENTR1 ENTREP2 ENTREP3 EPB41L5 EPHA2 EPHB4 EPHX2 EPRS1 EPS8 ERAL1 ERBB2 ERCC1 ERCC8 ERF ERH ERICH1 ERMP1 ERN1 ERO1A ERO1B ERP29 ERP44 ESRRA ESYT1 ETF1 ETFA ETFB ETNK1 ETV7 EVI2A EXOSC7 EXOSC9 EXPH5 EXT1 EZH2 F2RL1 F8 FAAH FABP5 FADS2 FAM114A1 FAM131B FAM149B1 FAM162A FAM169A FAM20B FAM216A FAM50A FAM53C FANCG FASN FASTKD1 FASTKD2 FAT1 FAU FBLN2 FBXL15 FBXL18 FBXO21 FBXO9 FCER1G FCN1 FDFT1 FDPS FECH FEN1 FGD2 FGF5 FGFR1 FHOD1 FHOD3 FILIP1L FIS1 FKBP14 FKBP3 FLAD1 FLOT1 FLOT2 FLT1 FMO4 FMOD FN3KRP FNBP1L FOLR1 FOSL1 FOXC1 FOXC2 FOXF1 FOXJ2 FOXM1 FOXN3 FOXO1 FPR3 FRMD4A FRMPD1 FRMPD4 FRS3 FRY FRYL FSCN1 FST FSTL3 FUT1 FUT3 FUT8 FUT9 FZD1 FZD2 FZD9 FZR1 G0S2 G3BP1 GAB1 GABARAPL2 GABBR1 GABRA1 GABRA4 GABRB1 GABRD GABRP GALE GALNT1 GALNT10 GAR1 GARRE1 GART GAS7 GBX2 GCAT GCLM GDF10 GDF15 GDI2 GDPD2 GDPD3 GEMIN4 GFOD1 GFPT1 GGNBP2 GGPS1 GGT1 GHITM GIMAP5 GIN1 GINS1 GINS2 GINS3 GIPC1 GJC1 GLDC GLO1 GLRX2 GLRX3 GLRX5 GLT8D2 GLUL GMCL1 GMFB GMNN GMPPA GMPR2 GNA11 GNAI3 GNG12 GNG13 GNG5 GNRH1 GOLGA2 GOLPH3 GOSR1 GOT1 GPAA1 GPATCH2 GPATCH2L GPATCH3 GPD1L GPHN GPI GPLD1 GPM6A GPR107 GPR135 GPR137 GPR22 GPR3 GPR39 GPR65 GPRASP3 GPRC5A GPRC5B GPX1 GPX4 GRAP GRB7 GRHL2 GRIK1 GRIK4 GRK6 GRN GRSF1 GRTP1 GRWD1 GSAP GSS GSTM4 GSTZ1 GTF2E2 GTF2H4 GTF2H5 GTF3A GTF3C1 GTPBP3 GTPBP8 GULP1 GYS1 GYS2 GZMA H2AC6 H2AX H2BC11 H2BC21 HAND2 HARS2 HAT1 HAUS4 HCCS HCN2 HDAC1 HDAC2 HDAC5 HDAC9 HEATR3 HEMK2 HERC1 HERC4 HEXB HGD HGS HIC2 HIF3A HIGD2A HINT1 HJURP HK1 HLA-DPA1 HLA-F HLF HLTF HMGB1 HMGB2 HMGCS1 HMGN5 HMGXB3 HMMR HMOX1 HNRNPA0 HNRNPC HNRNPD HNRNPF HNRNPH3 HNRNPK HNRNPM HNRNPR HNRNPUL1 HOPX HOXA3 HOXA4 HOXB3 HOXC10 HOXC13 HOXC6 HOXD3 HOXD9 HPCA HPN HPRT1 HPSE2 HRC HRK HSBP1 HSD17B10 HSF1 HSF2 HSF4 HSP90AB1 HSP90B1 HSPA14 HSPA1A HSPA2 HSPA6 HSPA8 HSPB3 HSPB7 HSPD1 HSPH1 HTN3 HYAL1 IBTK ICAM2 ICAM4 ICAM5 IDH1 IDH2 IDO1 IDUA IER5 IFFO1 IFIT2 IFITM2 IFRD2 IFT52 IFT74 IGF1R IGFBP4 IGFBP7 IGSF1 IK IKZF3 IL10RB IL1A IL1B IL21R IL23A IL24 IL36G IL36R IL36RN IL6ST IL7 ILK IMP3 IMPA1 IMPDH1 IMPDH2 INA ING3 ING4 INKA2 INPPL1 INTS1 INTS3 INTS7 INTS8 IPO5 IRF1 ISG15 ISG20L2 ITGA9 ITGAE ITGAM ITGAX ITGB1BP1 ITM2A ITM2B ITPK1 ITPKC ITPR1 ITPR2 ITSN1 IVNS1ABP JADE1 JADE2 JAG1 JAK3 JHY JMJD4 JMJD6 JRKL JTB KALRN KARS1 KAT5 KAT7 KATNB1 KCNA1 KCNC1 KCNC4 KCND1 KCNG1 KCNH6 KCNJ2 KCNJ9 KCNK15 KCNK7 KCNMB1 KCNMB3 KCNMB4 KCNN1 KCTD13 KDELR2 KDELR3 KDM2A KDM3A KDM5A KDM6B KDR KERA KHDRBS1 KHDRBS2 KHNYN KHSRP KIAA0319 KIAA0513 KIAA0930 KIF14 KIF15 KIF18B KIF20A KIF2C KIF4A KIFC1 KIRREL1 KL KLF10 KLF2 KLF3 KLHDC2 KLHL24 KLK1 KMT2A KPNA2 KPNB1 KRI1 KRT10 KRT16 KRT31 KRT32 KRT75 KRT9 LAGE3 LAMB1 LAMP1 LANCL2 LARP4 LASP1 LAT2 LATS1 LBR LCOR LDHB LDLRAD4 LEP LETMD1 LFNG LGMN LGR5 LIG1 LILRA3 LIMA1 LIMS1 LIN37 LIN7B LLGL2 LMNB2 LMO2 LONP1 LOXL2 LPCAT3 LPGAT1 LPIN1 LPP LRCH4 LRFN3 LRIG2 LRP1 LRP10 LRPAP1 LRRC17 LRRC20 LRRC32 LRRC47 LSM2 LSM3 LSM4 LSM5 LSM7 LSS LTBP3 LUC7L2 LUC7L3 LYPLA1 LYRM1 LZTS3 MAB21L1 MAD2L1 MAG MAGI2 MAGT1 MAK MANSC1 MAP1B MAP2 MAP2K2 MAP2K3 MAP2K7 MAP3K13 MAP3K2 MAP3K5 MAP3K7 MAP3K7CL MAP4 MAP4K2 MAP4K4 MAPK7 MAPK8IP2 MAPKAPK2 MAPKBP1 MAPRE1 MAPRE3 MARK3 MAST3 MAT2A MATCAP2 MAX MAZ MBTD1 MC4R MCM2 MCM4 MCM5 MCM7 MCUR1 MDC1 MDH1 MDH2 ME2 MECP2 MED12 MED15 MED24 MED25 MED8 MED9 MEF2A MEF2D MELK MEN1 MEOX1 MEST METAP1 METRN METTL16 METTL17 METTL4 MFAP2 MFSD1 MGA MGAT1 MGAT2 MGAT4C MGST2 MICAL1 MICALL1 MICU2 MIER2 MIF MITF MKNK2 MKRN1 MKRN2 MKS1 MLEC MLF2 MLLT10 MLXIP MMD MMP2 MMP27 MMP3 MMP9 MMRN2 MMS19 MNMIP1 MOB3B MOCOS MOCS1 MOCS2 MON2 MORF4L2 MPC2 MPDU1 MPG MPHOSPH6 MPHOSPH9 MPPE1 MPPED1 MPPED2 MPRIP MPST MPV17 MRE11 MRM1 MRPL12 MRPL16 MRPL17 MRPL23 MRPL24 MRPL28 MRPL39 MRPL42 MRPL49 MRPL57 MRPS10 MRPS12 MRPS16 MRPS18A MRPS18B MRPS30 MRPS33 MRPS35 MRPS7 MS4A2 MSANTD2 MSH6 MSL1 MSL2 MSN MT1E MT1X MTA1 MTFR1 MTG1 MTHFD1 MTHFSD MTMR11 MTMR3 MTNAP1 MTSS1 MTUS1 MVK MVP MXRA7 MYC MYCT1 MYD88 MYDGF MYF5 MYL12B MYL9 MYLIP MYO10 MYO19 MYO1B MYO1C MYO1D MYO1E MYO6 MYOM1 MYRIP MZF1 N4BP1 NAA10 NAA15 NABP1 NABP2 NACAD NALF2 NAMPT NAP1L1 NAP1L3 NAPG NASP NAT1 NAT9 NBEAL2 NCAPD3 NCAPH NCAPH2 NCK1 NCOR1 NCR3 NCS1 NCSTN NDC1 NDC80 NDRG2 NDRG3 NDUFA9 NDUFB11 NDUFB2 NDUFB3 NDUFB4 NDUFB5 NDUFS3 NDUFS8 NDUFV2 NECAB3 NEIL1 NEK2 NELFA NELFB NETO2 NEU1 NEUROD2 NFASC NFIC NFIL3 NFKBIL1 NHERF1 NHERF2 NIPA2 NIPSNAP1 NIPSNAP2 NIPSNAP3B NISCH NIT1 NIT2 NLRP3 NLRX1 NME4 NME6 NNT NOL6 NOL8 NOLC1 NONO NOP10 NOP16 NOP56 NOS3 NOSIP NOVA2 NPC1 NPDC1 NPEPL1 NPEPPS NPIPB3 NPLOC4 NPM1 NPM3 NPTN NPTX2 NPY NQO1 NR0B2 NR2E1 NR2F6 NR5A2 NRAS NRDC NRDE2 NRGN NRIP1 NRP1 NRP2 NSA2 NSDHL NTHL1 NUBP2 NUCB2 NUCKS1 NUCLEOLIN NUDT1 NUDT13 NUDT9 NUP155 NUP210 NUP37 NUP43 NUP62 NUP85 NUP88 NUSAP1 NVL NXPH3 NXPH4 OCEL1 ODF2 OGT OIP5 OLFML1 OLR1 OPLAH OPTN OR12D3 ORC6 ORM1 ORMDL2 OSBPL2 OSBPL8 OSGIN2 OTUB1 OVOL1 OXSR1 P2RX4 P2RY1 P2RY14 P2RY2 P3H4 PABPC1 PACS1 PACSIN2 PAFAH1B1 PAFAH1B3 PAICS PAK3 PAK5 PAM PAPOLA PAPSS2 PARK7 PARL PARM1 PARP1 PARP11 PARP2 PARP3 PARP4 PARP6 PARVB PAXIP1 PBK PBX1 PBX2 PBXIP1 PCBD1 PCBP2 PCCB PCDH12 PCDHA9 PCDHB3 PCDHB6 PCGF2 PCLO PCM1 PCMT1 PCNA PCNP PCSK2 PCSK5 PCYT1A PCYT1B PCYT2 PDCD11 PDCD1LG2 PDCD5 PDCD6 PDE1C PDE3A PDE4A PDE6B PDGFA PDIA6 PDLIM4 PDPR PDS5A PDS5B PDSS1 PDZD7 PDZD8 PEG3 PEX10 PFAS PFDN2 PFDN5 PFN1 PGAM1 PGK1 PGLS PGM3 PGP PGPEP1 PGRMC1 PGRMC2 PHB1 PHF1 PHF2 PHGDH PHKA2 PHLDA3 PHLDB1 PHLPP1 PHYH PIAS1 PIAS4 PICALM PICK1 PIEZO1 PIGC PIGH PIGP PIGR PIGV PIK3C2G PILRB PIN1 PIP4K2A PIP4K2B PIP5K1A PITPNB PITPNM1 PKD1 PKN2 PKP1 PKP3 PKP4 PLA2G4A PLAAT4 PLCB2 PLCG1 PLCL1 PLD2 PLEC PLEKHA1 PLEKHB2 PLEKHF1 PLEKHF2 PLEKHM1 PLK1 PLK3 PLOD3 PLPP2 PLPP3 PLPPR4 PLS1 PLS3 PLXNB2 PMM2 PMP2 PNISR PNP POFUT1 POGLUT1 POLA1 POLA2 POLDIP2 POLDIP3 POLR1C POLR1D POLR2I POLR2K POLR3D PON2 POP5 POP7 POU2F1 POU3F2 PPA1 PPA2 PPCDC PPCS PPFIBP1 PPIA PPIC PPIE PPIF PPIP5K2 PPM1D PPM1E PPM1G PPP1CA PPP1CB PPP1CC PPP1R12A PPP1R12B PPP1R13L PPP1R2 PPP1R3C PPP1R7 PPP2R2A PPP2R3A PPP3CC PPP4R1 PRC1 PRCP PRDM1 PRDM2 PRDX1 PRDX4 PRICKLE3 PRKAA1 PRKAB1 PRKAB2 PRKCZ PRKDC PRKN PRMT1 PRMT3 PRMT5 PROCR PRORP PROS1 PRPF19 PRPF4 PRPS1 PRRC2C PRSS16 PRUNE2 PRX PSEN1 PSG2 PSIP1 PSMA3 PSMA4 PSMA6 PSMA7 PSMB10 PSMB4 PSMB5 PSMB7 PSMB9 PSMC3 PSMD4 PSMD9 PSME1 PSME2 PSME3IP1 PSMG1 PSMG2 PSRC1 PSTPIP1 PTBP1 PTCD2 PTCH2 PTDSS1 PTER PTGFR PTK2 PTK2B PTOV1 PTPN12 PTPN2 PTPN21 PTPN22 PTPRD PTPRG PTPRK PTPRN PTPRT PTTG1 PUDP PUF60 PUM2 PURA PUS3 PWP1 PXDC1 PXMP2 PXN PYGO1 QTRT1 QTRT2 R3HCC1 R3HDM1 RAB33B RAB40B RAB4B RAB5IF RAB6B RAB8A RABEP1 RABGGTB RABIF RAC1 RACGAP1 RAD51 RAD51B RAD54B RAD54L RADX RAE1 RAF1 RALA RALB RALGAPA1 RALGPS1 RALYL RAN RANBP1 RANBP10 RANBP6 RAP1GAP RARG RARRES1 RASL12 RB1 RBBP4 RBBP7 RBFOX2 RBM15B RBM5 RBMX RCAN2 RCBTB2 RCHY1 RCL1 RCN3 RECK RECQL REEP5 RENBP REPIN1 RETREG3 REXO2 RFC3 RFK RFNG RFPL2 RFTN1 RFX3 RFXANK RGS17 RGS19 RGS7 RHBDD3 RHCE RHEB RHOT1 RHOT2 RIMS1 RIOK2 RIOK3 RIOX2 RLN2 RMI1 RNASE1 RNASEH2A RNASEL RNF114 RNF122 RNF220 RNF34 RNF43 RNF6 RNH1 RNMT RNPS1 RO60 ROBO4 ROCK1 ROR2 RPA1 RPGR RPH3AL RPIA RPL10 RPL12 RPL13 RPL13A RPL15 RPL17 RPL18 RPL19 RPL22 RPL23A RPL24 RPL26 RPL26L1 RPL27A RPL30 RPL31 RPL35A RPL36 RPL36AL RPL37 RPL5 RPL7A RPLP0 RPLP1 RPN1 RPP40 RPS12 RPS15A RPS2 RPS20 RPS21 RPS25 RPS27A RPS27L RPS29 RPS4X RPS4Y1 RPS6 RPS6KA1 RPS6KA3 RPS6KA4 RPS6KC1 RPS9 RPSA RRAGA RRAGB RRAGD RRM1 RRP1B RSRC2 RTN2 RUVBL1 RUVBL2 RWDD1 S100A11 S100A12 S100A13 S100A14 S100A8 S100PBP S1PR5 SACM1L SACS SAMD4A SAR1B SAV1 SBSPON SCAND1 SCARB1 SCD SCFD1 SCGB1D2 SCGN SCMH1 SCN3B SCNM1 SCO2 SCP2 SCRN1 SCRN3 SDC1 SDC2 SDHB SDR39U1 SEC11A SEC16A SEC23IP SEC24A SEC31A SEC61A2 SECISBP2L SEH1L SELENOT SEMA4A SEMA4D SEMA4G SEMA6C SENP6 SENP7 SEPHS1 SEPHS2 SERF2 SERPINA5 SERPINE1 SERPINE2 SET SETD2 SEZ6L2 SF3A2 SF3B3 SF3B4 SFMBT1 SFXN3 SGCB SGPL1 SGSM3 SH3BGR SH3BGRL3 SH3BP2 SH3GL1 SH3GL3 SH3PXD2A SHANK2 SHB SHISAL1 SHLD2 SHMT1 SIDT2 SIGLEC8 SIGMAR1 SIRT1 SIRT2 SIRT5 SKIC2 SLC12A6 SLC12A7 SLC14A1 SLC14A2 SLC1A1 SLC24A1 SLC25A15 SLC25A3 SLC25A36 SLC25A38 SLC25A5 SLC25A6 SLC26A2 SLC26A4 SLC28A3 SLC2A3 SLC30A9 SLC35A1 SLC35A5 SLC35B1 SLC35E2B SLC35F2 SLC35G2 SLC36A1 SLC38A1 SLC38A12 SLC3A2 SLC41A3 SLC44A4 SLC48A1 SLC4A1AP SLC4A3 SLC61A1 SLC68A1 SLC6A9 SLC7A1 SLC7A5 SLC7A6 SLC7A7 SLC8A1 SLC9A2 SLF2 SLIRP SLK SMAD6 SMARCA4 SMARCA5 SMARCC1 SMARCD1 SMARCD2 SMC2 SMC3 SMC4 SMG9 SMO SMOX SMS SMYD5 SNAP91 SNAPC1 SNAPC2 SNAPC4 SNF8 SNRNP25 SNRPA SNRPA1 SNRPB2 SNRPD1 SNRPD3 SNRPF SNRPG SNUPN SNW1 SNX16 SNX17 SNX5 SNX6 SOCS7 SOD1 SORBS1 SORD SORL1 SOS1 SOWAHC SOX2 SOX21 SOX9 SP1 SP3 SPAG5 SPARCL1 SPATA7 SPC25 SPCS1 SPCS3 SPDL1 SPEG SPEN SPG21 SPI1 SPN SPR SPRED2 SPTBN4 SPTLC2 SREBF1 SRF SRGAP3 SRP54 SRPRB SRPX SRRT SRSF3 SRSF6 SRSF7 SSBP1 SSBP3 SSNA1 SSR1 SSR2 SSRP1 SSX2IP ST3GAL2 ST7 ST8SIA5 STAC STAMBP STARD7 STAT5B STAT6 STC2 STIL STK16 STK17A STK24 STK25 STMN1 STMN4 STON1 STRADA STRN STRN3 STX4 STXBP5L SUB1 SUCLG1 SUCLG2 SUCO SUGCT SUMO3 SUPT16H SUPV3L1 SUV39H1 SYBU SYDE1 SYMPK SYNE1 SYNGR1 SYNRG SYPL1 SYT1 SYT13 SZRD1 TAB2 TACC2 TACC3 TAF10 TAF13 TAF5 TAF5L TAF6L TANC2 TARBP1 TARDBP TBC1D2 TBC1D4 TBC1D5 TBC1D8B TBCD TBL1XR1 TBL3 TBP TBR1 TCAF1 TCEA1 TCERG1 TCN2 TCP1 TDP1 TDRKH TEAD4 TECR TEFM TENT5A TES TESC TESK2 TET3 TEX10 TEX261 TFAP2A TFDP1 TFDP2 TFF3 TFG TFPI TFPI2 TFR2 TGFBI TGFBRAP1 THAP1 THAP10 THAP11 THAP12 THAP4 THBS2 THEMIS2 THG1L THNSL2 THOC2 THOC7 THUMPD1 THYN1 TIMELESS TIMM10 TIMM17B TIMM8B TIMP3 TK1 TKT TLE1 TLE2 TLE5 TLK2 TLN2 TLR2 TLR3 TLR7 TM2D1 TM2D3 TM9SF3 TMC5 TMCO1 TMED3 TMEFF1 TMEM109 TMEM11 TMEM127 TMEM131 TMEM132A TMEM14B TMEM151B TMEM160 TMEM184B TMEM204 TMEM208 TMEM248 TMEM258 TMEM260 TMEM35A TMEM38B TMEM43 TMEM50A TMEM51 TMEM59L TMEM80 TMEM8B TMLHE TMOD2 TMX1 TNFRSF10B TNFRSF12A TNFRSF21 TNFRSF4 TNFSF12 TNFSF15 TNIP1 TNMD TNN TNNI3 TNNI3K TNPO1 TNS1 TNS4 TOB2 TOE1 TOM1L2 TOMM20 TOMM22 TOMM34 TOP1 TOP2A TOP3B TOP6BL TP53BP2 TP73 TPI1 TPPP3 TPR TPST1 TPST2 TPX2 TRA2B TRAK2 TRAP1 TRAPPC3 TRAPPC6A TRAPPC9 TREM2 TRIAP1 TRIB1 TRIB3 TRIM14 TRIM26 TRIM28 TRIM36 TRIM46 TRIM62 TRIP12 TRIP13 TRIP6 TRMT1L TRMT61A TROAP TRPC6 TRPM1 TRPV2 TSC1 TSC22D1 TSC22D2 TSEN2 TSGA10 TSKS TSNAX TSNAXIP1 TSPAN4 TSPYL1 TSR1 TST TTC1 TTC12 TTC19 TTK TTYH1 TUBA1A TUBA1B TUBA4A TUBB TUBB2A TUBB4B TUBB6 TUBG1 TUFM TULP3 TULP4 TXLNA TXN TXN2 TYMS U2AF1 U2AF2 U2SURP UAP1 UBA1 UBE2C UBE2E1 UBE2G2 UBE2K UBE2M UBE2O UBE2S UBE2V2 UBE3B UBE3C UBL3 UBL4A UBR2 UBTD1 UBXN4 UEVLD UFM1 UGCG UGP2 ULBP2 UNC119 UNC5B UNC93A UQCRC2 UQCRFS1 UQCRH URB2 URGCP URI1 URM1 UROS USF2 USO1 USP1 USP16 USP19 USP2 USP25 USP27X USP3 USPL1 UTP20 UTP25 VAC14 VAMP3 VAMP4 VAPB VASH1 VAT1 VAV1 VBP1 VCP VDAC1 VDAC3 VEGFA VEGFD VGF VGLL4 VIM VKORC1 VOPP1 VPS16 VPS45 VPS4A VRK1 WAC WARS1 WBP4 WDFY3 WDR1 WDR13 WDR43 WDR47 WDR6 WDR62 WDR73 WDTC1 WHR1 WIPF2 WLS WNK1 WNT5B WNT6 WRN WSB1 WSB2 XPO1 XPO4 XRCC5 YBX1 YBX3 YES1 YKT6 YLPM1 YME1L1 YPEL5 YRDC YTHDF3 YWHAE ZBED2 ZBTB11 ZBTB16 ZBTB18 ZBTB3 ZBTB33 ZBTB7B ZC2HC1C ZC3H11A ZC3H12A ZC3H13 ZCWPW1 ZDHHC14 ZFHX2 ZFP2 ZFP30 ZFP69B ZFR2 ZFYVE26 ZKSCAN3 ZMIZ1 ZMYM3 ZMYM4 ZNF10 ZNF12 ZNF132 ZNF135 ZNF14 ZNF140 ZNF185 ZNF211 ZNF212 ZNF224 ZNF225 ZNF227 ZNF24 ZNF250 ZNF253 ZNF276 ZNF32 ZNF324 ZNF334 ZNF335 ZNF343 ZNF391 ZNF394 ZNF395 ZNF432 ZNF484 ZNF518A ZNF550 ZNF574 ZNF623 ZNF638 ZNF671 ZNF711 ZNF76 ZNF770 ZNF771 ZNF804A ZNHIT3 ZWINT
